Paper: PMC12770421
Gene lists read by software from the paper's tables and supplementary files (Rummagene). Names were converted to human gene symbols, whatever the organism studied; row order is not kept.

Column: 41408_2025_Article_1433.nxml-Table_1-Gene
Genes (5): ATM, BRCA1, BRIP1, CHEK2, MSH6
